Paper: PMC12232839
Source: Rummagene, which extracts columns of genes from supplementary tables. Genes are given as human symbols even where the study used another organism, and not in the table's order.

Column: 12917_2025_Article_4892.nxml-Table_2-Gene_Symbol; 12917_2025_4892_MOESM1_ESM.docx-0-Symbol
Genes (84): ACTA2 ITGB5 CCL2 ACTC1 ITGA2 PLG ITGA6 CTSK MAPK3 F13A1 EGF COL4A3 COL5A1 TIMP1 TGFA ITGB1 TGFBR3 HBEGF MAPK1 IL1B FGF2 COL14A1 PLAT TGFB1 CSF3 IL10 CCL7 RAC1 COL1A2 F3 ITGA1 PTGS2 COL1A1 CSF2 LIF VTN ITGA4 MMP1 VEGFA FGA PTEN ITGA3 CTNNB1 PLAUR CXCL12 CCN2 COL5A2 FGF7 IL6ST PDGFA CXCL11 IL6 PLAU CXCL5 IFNG MMP9 ITGA5 MMP2 FGF10 IL2 EGFR MMP7 COL4A1 TNF WNT5A CDH1 COL3A1 CCN4 ITGAV HGF CD40LG ANGPT1 STAT3 IL4 CTSG RHOA ITGB6 TIAM1 IGF1 DCN ITGB3 COL5A3 TAGLN SERPINE1
